Paper: PMC9807878
Source: Rummagene, which extracts columns of genes from supplementary tables. Genes are given as human symbols even where the study used another organism, and not in the table's order.

Column: DataSheet_1.csv--Unnamed_0
Caption: from the GSE149614 dataset for subsequent analysis. After the initial quality controls, we retained 53,98**2**  Click here for additional data file
Genes (803): A1BG, AADAC, ACOX2, ACSM2B, ACTA2, ADA2, ADAM15, ADAMTS1, ADAMTS4, ADAMTS5, ADAMTS9, ADD3, ADGRE5, ADGRL4, ADH1A, ADH1B, ADH1C, ADH4, ADI1, ADIRF, ADM2, AEBP1, AGT, AGXT, AHSG, AIF1, AIF1L, AKAP1, AKNA, AKR1B10, AKR1C1, AKR1C2, AKR1C3, AKR1C4, ALB, ALDH1A1, ALDH1L1, ALDH2, ALDOB, AMBP, ANAPC11, ANG, ANGPTL3, ANXA1, ANXA5, AP1S2, APCS, APOA1, APOA2, APOB, APOC1, APOC2, APOC3, APOE, APOF, APOH, APOM, APP, AQP1, ARG1, ARID5B, ARL15, ASAH1, ASGR1, ASGR2, ASPN, ATF5, ATOX1, ATP1A1, ATP5MC1, ATP5MF, ATP5PF, AXL, AZGP1, BAAT, BASP1, BATF, BCHE, BCL2A1, BGN, BHMT, BIN2, BMPER, BNIP3, BRAT1, BTNL9, C11orf96, C16orf54, C1QA, C1QB, C1QC, C1QL4, C1QTNF1, C1S, C1orf162, C1orf54, C2, C3, C3AR1, C4BPA, C4BPB, C5AR1, C7, C8G, C9, CACYBP, CALCRL, CALHM6, CALU, CAPG, CATSPERE, CAV1, CAVIN1, CAVIN2, CAVIN3, CBR1, CCDC102B, CCDC3, CCDC80, CCL14, CCL15, CCL16, CCL2, CCL20, CCL21, CCL22, CCL23, CCL3, CCL3L3, CCL4L2, CCL5, CCN1, CCN2, CCND3, CD14, CD160, CD163, CD2, CD24, CD247, CD27, CD320, CD34, CD3D, CD52, CD59, CD5L, CD68, CD74, CD79A, CD83, CD86, CD8A, CD93, CDH5, CDKN1A, CEBPB, CEMIP2, CES1, CES2, CETP, CFB, CFD, CFH, CFHR1, CFHR2, CFHR4, CFP, CHCHD10, CHST12, CISD3, CKB, CLDN5, CLEC11A, CLEC12A, CLEC14A, CLEC1B, CLEC3B, CLEC4E, CLEC4G, CLEC4M, CLEC7A, CLU, CMC1, CNN1, COA3, COL14A1, COL15A1, COL1A1, COL1A2, COL3A1, COL4A1, COL4A2, COL5A2, COL6A1, COL6A2, COL6A3, COLEC11, COTL1, COX4I2, COX6A1, COX6C, COX7A1, COXFA4, COXFA4L3, CP, CPB2, CPE, CPM, CPVL, CR2, CREG1, CREM, CRHBP, CRIP1, CRIP2, CRISPLD2, CRYAB, CSF1R, CSRP1, CST3, CST7, CSTA, CSTB, CTHRC1, CTSB, CTSC, CTSD, CTSL, CTSS, CTSW, CTSZ, CTTN, CUTA, CXCL12, CXCL16, CXCL2, CXCL3, CXCL8, CXCR6, CYB5A, CYBA, CYBB, CYC1, CYP17A1, CYP27A1, CYP2A7, CYP2C9, CYP2D6, CYP2E1, CYP3A4, CYP3A5, CYYR1, DAB2, DBI, DCN, DCXR, DDT, DEFB1, DERL3, DHCR24, DKK3, DLL1, DNAJB1, DNASE1L3, DNPH1, DOCK9, DUSP21, DUSP4, DUSP6, EBP, ECH1, ECHS1, ECI2, ECM1, EDN1, EDNRB, EFL1, EFNB2, EGFL7, EHD2, EHD3, EID1, EIF6, ELF3, ELK3, EMCN, EMILIN1, ENO1, ENPEP, ENTPD6, EPAS1, EPHX1, EPS8, ERRFI1, ETFB, EVI2B, EZR, F10, F12, F2, FABP1, FABP3, FABP4, FABP5, FAM107A, FAM167B, FBLN2, FCER1G, FCGR2A, FCGR2B, FCGR3A, FCGRT, FCN2, FCN3, FDPS, FEZ1, FGA, FGB, FGG, FGL1, FGL2, FHL1, FHL2, FILIP1, FILIP1L, FLNA, FLT1, FMO5, FN1, FOLR2, FRZB, FSTL1, FTH1, FXYD2, FXYD6, FYN, G0S2, G6PC1, GABARAP, GADD45G, GAGE1, GAGE2A, GALK1, GAMT, GAPDH, GARRE1, GATM, GC, GEM, GGH, GGT5, GJA1, GJA4, GNAS, GNMT, GPC3, GPM6A, GPNMB, GPR34, GPR65, GPX1, GPX2, GRHPR, GRN, GSTA1, GSTA2, GUCY1A1, GUCY1B1, GZMB, GZMH, GZMK, GZMM, HAMP, HCFC1R1, HCST, HEG1, HES4, HEY1, HEYL, HIGD1B, HINT1, HIPK2, HLA-DMA, HLA-DMB, HLA-DPA1, HLA-DPB1, HLA-DQA1, HLA-DQA2, HLA-DQB1, HLA-DRA, HLA-DRB1, HLA-DRB5, HLA-E, HMGCS2, HMOX1, HNMT, HP, HPD, HPX, HRG, HSD11B1, HSD17B6, HSP90AA1, HSPA8, HSPG2, HSPH1, HYAL2, ICAM2, ID3, IDH1, IER3, IFI27, IFI30, IFITM1, IGFBP1, IGFBP2, IGFBP3, IGFBP4, IGFBP5, IGFBP6, IGFBP7, IGLL5, IGSF6, IL13RA2, IL18, IL1B, IL1R1, IL1RN, IL2RB, IL2RG, IL32, IL33, IL7R, ILK, INMT, INSR, IRF1, ISYNA1, ITGA1, ITGA2B, ITGA6, ITGB1, ITIH1, ITIH2, ITIH3, ITM2B, ITM2C, JAM2, JCHAIN, JMJD1C, JUN, KCNE4, KCTD12, KHK, KLF4, KLHL23, KLRD1, KLRF1, KLRG1, KNG1, KRT18, KRT8, KRT81, LBP, LCAT, LDB2, LEAP2, LGALS1, LGALS3, LGALS4, LGMN, LHFPL6, LIMCH1, LIMS1, LIPA, LMCD1, LMOD1, LPP, LRP1, LST1, LTB, LTBP1, LUM, LY86, LY96, LYVE1, LYZ, MACROH2A1, MAF1, MAFB, MAGED2, MALL, MAN1C1, MAP1B, MAP3K7CL, MARCKS, MARCO, MAST4, MAT1A, MCAM, MDK, MFAP4, MFGE8, MFSD1, MGP, MGST1, MIDN, MMRN2, MPC2, MPEG1, MPST, MRC1, MRO, MRPL12, MS4A4A, MS4A6A, MS4A7, MSR1, MSRB3, MT1A, MT1F, MT1G, MT1H, MT1M, MTHFD2, MXRA8, MYC, MYCT1, MYH11, MYL6, MYL9, MYLK, MZB1, NAMPT, NCOR2, NDUFB9, NDUFC2, NEDD9, NEXN, NFIB, NFKBIA, NHERF2, NKG7, NLRP3, NME1, NNMT, NOSTRIN, NOTCH3, NOTCH4, NPC2, NPDC1, NPY1R, NQO1, NR2F1, NR2F2, NUPR1, OAZ2, OIT3, ORM1, ORM2, OSGIN1, P4HB, PAH, PALLD, PALMD, PARP8, PCBD1, PCK1, PCOLCE, PDE2A, PDGFRB, PDIA4, PDIA6, PDK4, PDLIM1, PDLIM3, PDLIM7, PEBP1, PECAM1, PERP, PGF, PGRMC1, PHACTR1, PHB1, PHYH, PIGR, PIK3R1, PIK3R3, PIP4K2A, PKIG, PLA2G5, PLA2G7, PLAAT4, PLAC9, PLAT, PLAUR, PLD3, PLEK, PLG, PLIN2, PLK2, PLLP, PLN, PLPP3, PLVAP, PMP22, PODXL, POLR3G, PON1, PON2, POSTN, PPIB, PPP1R14A, PPP1R16A, PPT1, PRAP1, PRDX1, PRDX6, PRELP, PRF1, PRKCH, PROC, PRPF40A, PRSS23, PSAP, PTGR1, PTP4A3, PTPN7, PTPRB, PTPRG, PVALB, PXMP2, PYCARD, PYHIN1, QPRT, RAB31, RAMP1, RAMP2, RAMP3, RARRES2, RBP1, RBP4, RBP7, RBPMS, RCAN2, RELN, RGCC, RGS11, RGS16, RGS21, RGS5, RIDA, RNASE1, RNASE11, RNASE12, RNASE6, RNASET2, RNF125, RNF130, RNF144B, RUNX3, S100A11, S100A4, S100A9, S1PR1, SAA1, SAA2, SAT1, SCCPDH, SCD, SDC1, SDC2, SDC3, SDCBP, SDF2L1, SEC14L1, SELENOW, SEMA6A, SEPTIN11, SEPTIN4, SEPTIN7, SERPINA1, SERPINA12, SERPINA6, SERPINA7, SERPINC1, SERPIND1, SERPINF1, SERPINF2, SERPING1, SERPINH1, SGK1, SH2D1A, SLA, SLC22A1, SLC25A47, SLC2A2, SLC38A11, SLC40A1, SLC44A1, SLC7A7, SLC7A8, SLPI, SMIM3, SNCG, SNRPE, SNX10, SOCS2, SOCS3, SOD1, SOD2, SOD3, SORD, SOX17, SOX7, SPARC, SPARCL1, SPI1, SPINK1, SPP1, SQSTM1, SRP14, SRSF2, SSR4, STAB2, STC1, SULT2A1, SWAP70, SYNPO2, SYTL3, TAGLN, TCIM, TDO2, TDRP, TENT5C, TF, TFF2, TFPI, TFR2, TFRC, TGFB1I1, TGFBI, TGFBR2, TGFBR3, TGM2, THBD, THBS2, THY1, TIE1, TIMP3, TINAGL1, TKT, TM4SF18, TM4SF4, TM4SF5, TMEM14A, TMEM176A, TMEM176B, TMEM205, TMEM47, TMEM88, TMEM97, TNFAIP2, TNFRSF17, TNFSF13B, TPM2, TPM4, TPP1, TPPP3, TSC22D1, TSC22D3, TSPAN12, TSPAN7, TSPAN8, TTC36, TTI2, TTR, TUBB, TXN, TYMP, TYROBP, UACA, UBD, UGDH, UGT2B15, UGT2B4, UQCRQ, VAMP8, VCAM1, VMO1, VPS37B, VSIG4, VTN, VWA1, VWF, WARS2, WFDC1, WWTR1, XCL2, XPNPEP2, ZBTB16, ZFAND5

Column: DataSheet_1.csv--gene
Caption: from the GSE149614 dataset for subsequent analysis. After the initial quality controls, we retained 53,98**2**  Click here for additional data file
Genes (1064): A1BG, A2M, AADAC, ABL2, ACAA1, ACAA2, ACAP1, ACAT1, ACOX2, ACP5, ACSL1, ACSM2A, ACSM2B, ACTA2, ACTN1, ADA2, ADAM15, ADAMTS1, ADAMTS4, ADAMTS9, ADD3, ADGRE5, ADGRF5, ADGRL4, ADH1A, ADH1B, ADH1C, ADH4, ADI1, ADIRF, ADM, AEBP1, AFM, AGT, AGXT, AHSG, AIF1, AIF1L, AKAP12, AKNA, AKR1B10, AKR1C1, AKR1C2, AKR1C3, AKR1C4, ALB, ALDH1A1, ALDH1L1, ALDH2, ALDOB, ALOX5AP, AMBP, ANAPC11, ANG, ANGPT2, ANGPTL3, ANXA1, ANXA2, ANXA4, ANXA5, AP1S2, AP2S1, APCS, APOA1, APOA2, APOA5, APOB, APOC1, APOC2, APOC3, APOE, APOF, APOH, APOLD1, APOM, APP, AQP1, AREG, ARG1, ARGLU1, ARHGAP29, ARHGDIB, ARID5B, ARL15, ARL2, ASAH1, ASGR1, ASGR2, ASPN, ASS1, ATF5, ATOX1, ATP1A1, ATP5MC1, ATP5MF, ATP5PF, AXL, AZGP1, BAAT, BASP1, BATF, BCAM, BCHE, BCL2A1, BEX3, BGN, BHMT, BIN2, BLVRB, BMPER, BNIP3, BST2, BTG1, BTNL9, C11orf96, C16orf54, C1QA, C1QB, C1QC, C1QTNF1, C1R, C1S, C1orf162, C1orf54, C2, C3, C3AR1, C4BPA, C4BPB, C5, C5AR1, C7, C8G, C9, CACYBP, CALCRL, CALD1, CALHM6, CALU, CAPG, CAV1, CAV2, CAVIN1, CAVIN2, CAVIN3, CBR1, CCDC102B, CCDC3, CCDC80, CCDC85B, CCL14, CCL15, CCL16, CCL2, CCL20, CCL23, CCL3, CCL3L3, CCL4, CCL4L2, CCL5, CCN1, CCN2, CCND3, CCNH, CD14, CD151, CD160, CD163, CD2, CD24, CD247, CD27, CD320, CD34, CD36, CD37, CD3D, CD3E, CD3G, CD4, CD48, CD52, CD53, CD59, CD5L, CD68, CD69, CD7, CD74, CD79A, CD81, CD83, CD86, CD8A, CD9, CD93, CD96, CDC42SE2, CDH5, CDKN1A, CEBPB, CEBPD, CEMIP2, CES1, CES2, CETP, CFB, CFD, CFH, CFHR1, CFHR2, CFHR3, CFHR4, CFP, CHCHD10, CHST12, CISD3, CKB, CLDN5, CLEC11A, CLEC14A, CLEC1B, CLEC2D, CLEC3B, CLEC4E, CLEC4G, CLEC4M, CLEC7A, CLIC4, CLTA, CLU, CMC1, CNN1, CNN3, CNOT6L, COA3, COL14A1, COL15A1, COL18A1, COL1A1, COL1A2, COL3A1, COL4A1, COL4A2, COL5A2, COL6A1, COL6A2, COL6A3, COLEC11, CORO1A, COTL1, COX4I2, COX6A1, COX6C, COX7A1, COXFA4, COXFA4L2, COXFA4L3, CP, CPB2, CPE, CPM, CPS1, CPVL, CREG1, CREM, CRHBP, CRIM1, CRIP1, CRIP2, CRISPLD2, CRP, CRYAB, CSF1R, CSRP1, CSRP2, CST3, CST7, CSTA, CSTB, CTHRC1, CTNNB1, CTSB, CTSC, CTSD, CTSL, CTSS, CTSW, CTSZ, CTTN, CUTA, CXCL12, CXCL16, CXCL2, CXCL3, CXCL8, CXCR4, CXCR6, CYB5A, CYB5R3, CYBA, CYBB, CYC1, CYP17A1, CYP27A1, CYP2A7, CYP2C8, CYP2C9, CYP2D6, CYP2E1, CYP3A4, CYP3A5, CYP4A11, CYP4F3, CYTIP, CYYR1, DAAM1, DAB2, DBI, DCN, DCXR, DDIT4, DDT, DEFB1, DEPP1, DERL3, DHCR24, DKK3, DLC1, DLL1, DNAJB1, DNASE1L3, DNPH1, DOCK9, DSTN, DUSP2, DUSP4, DUSP5, DUSP6, EBP, ECH1, ECHDC2, ECHS1, ECI2, ECM1, EDN1, EDNRB, EFNB2, EGFL7, EGR1, EHD2, EHD3, EID1, EIF6, ELF1, ELF3, ELK3, EMCN, EMILIN1, EMP1, EMP2, ENG, ENO1, ENPEP, EPAS1, EPHX1, EPS8, ERRFI1, ESAM, ETFB, ETS2, EVL, EZR, F10, F12, F2, F2R, F8, FABP1, FABP4, FABP5, FAM107A, FAM167B, FAM177A1, FAM241A, FAM43A, FBLN2, FBP1, FCER1G, FCGR2A, FCGR2B, FCGR3A, FCGRT, FCN2, FCN3, FDPS, FEZ1, FGA, FGB, FGG, FGL1, FGL2, FHL1, FHL2, FILIP1, FILIP1L, FKBP11, FKBP1A, FLNA, FLT1, FMO5, FN1, FOLR2, FOS, FOSB, FRZB, FSTL1, FTCD, FTH1, FTL, FXYD1, FXYD2, FXYD6, FYN, G0S2, G6PC1, GABARAP, GADD45B, GADD45G, GAGE1, GAGE2A, GALK1, GAMT, GAPDH, GARRE1, GATM, GBP4, GC, GEM, GGH, GGT5, GIMAP7, GJA1, GJA4, GLUL, GLYAT, GNAI2, GNAS, GNG11, GNG2, GNMT, GPC3, GPM6A, GPNMB, GPR171, GPR183, GPR34, GPR65, GPX1, GPX2, GPX3, GRHPR, GRN, GSN, GSTA1, GSTA2, GSTO1, GUCY1A1, GUCY1B1, GYPC, GZMA, GZMB, GZMH, GZMK, GZMM, HAMP, HCFC1R1, HCST, HECW2, HEG1, HERPUD1, HES1, HES4, HEY1, HEYL, HGD, HIF1A, HIGD1B, HINT1, HIPK2, HLA-C, HLA-DMA, HLA-DMB, HLA-DPA1, HLA-DPB1, HLA-DQA1, HLA-DQA2, HLA-DQB1, HLA-DRA, HLA-DRB1, HLA-DRB5, HLA-E, HLA-F, HMGCS2, HMOX1, HNMT, HP, HPD, HPX, HRG, HSD11B1, HSD17B6, HSP90AA1, HSP90B1, HSPA8, HSPB1, HSPE1, HSPG2, HSPH1, HYAL2, ICAM1, ICAM2, ID1, ID3, IDH1, IER3, IFI27, IFI30, IFI6, IFITM1, IFITM2, IFITM3, IGF2, IGFBP1, IGFBP2, IGFBP3, IGFBP4, IGFBP5, IGFBP6, IGFBP7, IGLL5, IGSF6, IL13RA2, IL18, IL1B, IL1R1, IL1RN, IL2RB, IL2RG, IL32, IL33, IL6ST, IL7R, ILK, INMT, INSR, IRF1, ISG20, ISYNA1, ITGA1, ITGA6, ITGB1, ITIH1, ITIH2, ITIH3, ITM2B, ITM2C, ITPRIP, JAG1, JAM2, JCHAIN, JMJD1C, JUN, JUNB, JUND, KCNE4, KCTD12, KDR, KHK, KLF2, KLF4, KLF9, KLHL23, KLRB1, KLRD1, KLRF1, KLRG1, KMT2E, KNG1, KRT18, KRT8, LAPTM4A, LAPTM5, LBP, LCAT, LCK, LDB2, LEAP2, LECT2, LEPROTL1, LGALS1, LGALS3, LGALS3BP, LGALS4, LGMN, LHFPL6, LIFR, LIMCH1, LIMS1, LIPA, LMCD1, LMNA, LMOD1, LPAR6, LPP, LRG1, LRRC32, LST1, LTB, LTBP1, LUM, LY86, LY96, LYVE1, LYZ, MACROH2A1, MAF, MAFB, MAGED2, MALL, MAN1C1, MAP1B, MAP3K7CL, MARCKS, MARCKSL1, MARCO, MASP2, MAST4, MAT1A, MCAM, MDK, MEF2C, MFAP4, MFGE8, MFSD1, MGP, MGST1, MGST2, MGST3, MIDN, MMRN2, MPC1, MPC2, MPEG1, MPST, MRC1, MRO, MRPL12, MS4A4A, MS4A6A, MS4A7, MSR1, MSRB3, MT-ATP6, MT-CO3, MT-CYB, MT-ND1, MT-ND2, MT-ND4, MT-ND4L, MT-ND5, MT1A, MT1E, MT1F, MT1G, MT1H, MT1M, MT1X, MT2A, MTHFD2, MTUS1, MXRA8, MYC, MYCT1, MYH11, MYL6, MYL9, MYLK, MZB1, NAMPT, NCOA7, NCOR2, NDRG2, NDUFB1, NDUFB9, NDUFC2, NEDD9, NEXN, NFIB, NFKBIA, NHERF2, NID1, NKG7, NLRP3, NME1, NNMT, NOSTRIN, NOTCH3, NOTCH4, NPC2, NPDC1, NPY1R, NQO1, NR0B2, NR2F1, NR2F2, NR4A2, NRP1, NRP2, NTHL1, NTN4, NUPR1, OAZ2, OIT3, ORM1, ORM2, OSGIN1, P4HB, PAH, PALLD, PALMD, PARP8, PCBD1, PCK1, PCOLCE, PDCD4, PDE2A, PDGFRB, PDIA4, PDIA6, PDK4, PDLIM1, PDLIM3, PDLIM7, PEBP1, PECAM1, PERP, PGF, PGRMC1, PHACTR1, PHACTR2, PHB1, PHLDA1, PHYH, PIGR, PIK3IP1, PIK3R1, PIK3R3, PIP4K2A, PKIG, PLA2G5, PLA2G7, PLAAT4, PLAC8, PLAC9, PLAT, PLAUR, PLD3, PLEK, PLG, PLIN2, PLK2, PLN, PLPP1, PLPP3, PLS3, PLTP, PLVAP, PMP22, PODXL, POLR2L, POMP, PON1, PON2, PON3, POSTN, PPFIBP1, PPIB, PPP1R14A, PPP1R16A, PPP2R5C, PPT1, PRAP1, PRCP, PRDX1, PRDX4, PRDX6, PRELP, PRF1, PRKCH, PROC, PRSS23, PSAP, PTGER4, PTGR1, PTMS, PTP4A3, PTPN7, PTPRB, PTPRC, PTPRG, PVALB, PXMP2, PYCARD, PYHIN1, QPRT, RAB11A, RAB13, RAB31, RAC1, RAC2, RAMP1, RAMP2, RAMP3, RAPGEF5, RARRES2, RASIP1, RBP1, RBP4, RBP5, RBP7, RBPMS, RCAN2, RDH16, RDX, REL, RELN, RGCC, RGN, RGS1, RGS10, RGS16, RGS2, RGS5, RHOB, RHOC, RHOH, RIDA, RNASE1, RNASE4, RNASE6, RNASET2, RNF125, RNF130, RNF144B, ROBO4, RORA, RPS27, RPS29, RPS3, RUNX3, S100A11, S100A13, S100A16, S100A4, S100A6, S100A9, S1PR1, SAA1, SAA2, SAA4, SARAF, SAT1, SCCPDH, SCD, SDC1, SDC2, SDC3, SDCBP, SDF2L1, SDS, SEC11C, SEC14L1, SELENOM, SELENOP, SELENOW, SEMA6A, SEPTIN11, SEPTIN4, SEPTIN7, SERPINA1, SERPINA11, SERPINA3, SERPINA4, SERPINA5, SERPINA6, SERPINA7, SERPINC1, SERPIND1, SERPINF1, SERPINF2, SERPING1, SERPINH1, SGK1, SH2D1A, SH2D2A, SH3BGRL, SH3BGRL3, SH3BP5, SLA, SLC22A1, SLC25A47, SLC27A5, SLC2A2, SLC38A1, SLC38A2, SLC38A4, SLC40A1, SLC7A7, SLC7A8, SLPI, SMIM3, SMTN, SNCG, SNRPE, SNX10, SOCS2, SOCS3, SOD1, SOD2, SOD3, SORBS2, SORD, SOX17, SOX7, SPARC, SPARCL1, SPI1, SPINK1, SPP1, SPP2, SPRY1, SPTBN1, SQSTM1, SRGN, SRP14, SRSF2, SRSF7, SSR4, ST6GAL1, STAB1, STAB2, STAT4, STC1, STK17A, STK17B, STK4, STOM, SULT2A1, SWAP70, SYNPO2, SYTL3, TACC1, TAGLN, TAT, TCEAL4, TCEAL9, TCF4, TCIM, TCN2, TDO2, TEK, TENT5C, TF, TFF2, TFF3, TFPI, TFPI2, TFR2, TGFB1I1, TGFBI, TGFBR2, TGFBR3, TGM2, THBD, THBS2, THY1, TIE1, TIMP1, TIMP2, TIMP3, TINAGL1, TKT, TM4SF1, TM4SF18, TM4SF4, TM4SF5, TMEM14A, TMEM176A, TMEM176B, TMEM204, TMEM205, TMEM37, TMEM47, TMEM88, TMEM97, TMT1A, TNFAIP2, TNFRSF17, TNFSF13B, TPM1, TPM2, TPM4, TPP1, TPPP3, TRAT1, TSC22D1, TSC22D3, TSPAN7, TSPAN8, TTC36, TTR, TUBA1A, TUBA4A, TUBB, TXN, TYMP, TYROBP, UACA, UBD, UGCG, UGDH, UGT2B10, UGT2B15, UGT2B4, UGT2B7, UPP1, UQCRQ, UTRN, VAMP5, VAMP8, VCAM1, VIM, VMO1, VPS37B, VSIG4, VTN, VWA1, VWF, WARS1, WFDC1, WIPF1, WWTR1, XBP1, XCL2, YBX3, YES1, YPEL5, ZBTB16, ZFAND5, ZFP36, ZFP36L2, ZNF331

Column: DataSheet_2.csv--gene
Caption: genes with notable alterations in expression; these genes were divided into 5 clusters ( **Supplementary Table 2**)  Click here for additional data file
Genes (141): AIF1, AKIRIN2, ANKRD37, ANXA2, AP2S1, APOA2, APOC1, ARL6IP1, ARRDC3, ATF3, BTG1, BTG2, C1QA, CCL20, CCL3, CCL4, CCL4L2, CCL5, CCR7, CD63, CD69, CD74, CITED2, CKS1B, CLEC2B, CREM, CRIP1, CRTAM, CTSB, CYTIP, DBI, DDX5, DEDD2, DNAJA1, DNAJB1, DNAJB4, DUSP1, DUSP2, EGR1, EMP3, ENO1, EZR, FABP5, FCER1G, FOS, FOSB, FTL, G0S2, GADD45B, GAPDH, GBP5, GNLY, GPR183, GPX1, GRN, GZMB, GZMK, H2AZ1, H4C3, HLA-DMA, HLA-DPA1, HLA-DPB1, HLA-DQA1, HLA-DQB1, HLA-DRA, HLA-DRB1, HLA-DRB5, HMGB1, HMGB2, HMGN2, HSP90AA1, HSPA1A, HSPA1B, HSPA6, HSPA8, HSPH1, ID2, IER2, IFNG, IL7R, IRF1, ITM2B, JUN, JUNB, KLF6, KLRB1, KLRG1, LDHA, LGALS1, LTB, LYZ, MCL1, MT2A, MYLIP, NCR3, NFKBIA, NFKBID, NFKBIZ, NOP53, NPC2, NR4A1, NR4A2, NUSAP1, PCLAF, PCNA, PGK1, PHLDA1, PIK3R1, PIM3, PKM, PMAIP1, PNRC1, PPP1R15A, PRDM1, PTGER4, PTTG1, PYHIN1, RASGEF1B, RGS1, RORA, RPL13, S100A11, SELL, SERPINA1, SLC25A5, SOCS1, STK17A, STMN1, TAGAP, TAGLN2, TNFAIP3, TPI1, TSC22D3, TSPYL2, TUBA1B, TUBB, TXNIP, TYROBP, XCL1, XCL2, ZFP36L2

Column: DataSheet_3.csv--Unnamed_0; DataSheet_3.csv--gene
Caption: heat maps displaying the most significant DEGs are depicted in Figures 5A, B and **Supplementary Table 3**  Click here for additional data file
Genes (38): APOA2, APOC1, APOE, CCL20, CCL3, CCL4, CCL4L2, CD69, CD74, CITED2, DNAJA1, DNAJB1, DUSP1, DUSP2, FOS, FOSB, HLA-DRA, HSPA1A, HSPA1B, HSPA6, IFNG, JCHAIN, JUN, JUNB, KLF6, LGALS1, LYZ, NFKBIA, NFKBIZ, PCLAF, PPP1R15A, SERPINA1, SPP1, STMN1, TNFAIP3, TUBA1B, TUBB, TXNIP
